Source: Rummagene, which extracts columns of genes from supplementary tables. Genes are given as human symbols even where the study used another organism, and not in the table's order.

Genes (9): ATF2, BCL6, CEBPE, CHD1, NFKB1, PAX3, SPIB, SRF, TBP
Column: biomedicines-08-00288.nxml--TF
Caption: annotation as the most reliable candidate TF for each related motif or track cluster (**Table 1**)  Summary of enriched motifs and tracks aggregated in clustersTBPNFKB1CHD1SPIBSRFBCL6PAX3ATF2CEBPE

Paper: PMC7459520
